Paper: PMC13640610
Source: Rummagene, which extracts columns of genes from supplementary tables. Genes are given as human symbols even where the study used another organism, and not in the table's order.

Column: Table2.xls-Table1-Unnamed_6; Table2.xls-Table2-Unnamed_6
Genes (44): ACTN1, ADK, ANGPT1, ANXA1, ANXA2, APBB1IP, CD34, CD44, CD80, COL15A1, COL1A1, COL3A1, COL5A1, COL6A1, COL8A1, DAB2, EFNB3, ENPP2, EPHA4, FBLN2, FBN1, FGL2, FN1, LAMB1, LAPTM5, LGALS9, MCAM, MFAP4, NID2, PDPN, PLA2G5, POSTN, PTGER4, PTPN6, PTPRC, RTN4, SERPINE1, SFRP1, SLC7A1, SPP1, TNC, VCAN, WNT5A, ZBTB16
